Paper: PMC5412426
Gene lists read by software from the paper's tables and supplementary files (Rummagene). Names were converted to human gene symbols, whatever the organism studied; row order is not kept.

Column: ijms-18-00842.nxml--Gene_Name
Caption: measurements represent a minimum of three independent experiments. The primer sequences were as follows (**Table 1**)  Sequences of primers for qRT-PCRACTBADIPOQFABP4LPLCEBPBCEBPAPPARGRARARARBRARGTGFB1TGFB2TGFB3SMAD1SMAD2SMAD3SMAD4SMAD5WNT1WNT2BWNT4WNT5AWNT5BCTNNB1
Genes (24): ACTB, ADIPOQ, CEBPA, CEBPB, CTNNB1, FABP4, LPL, PPARG, RARA, RARB, RARG, SMAD1, SMAD2, SMAD3, SMAD4, SMAD5, TGFB1, TGFB2, TGFB3, WNT1, WNT2B, WNT4, WNT5A, WNT5B
